Paper: PMC10952086
Source: Rummagene, which extracts columns of genes from supplementary tables. Genes are given as human symbols even where the study used another organism, and not in the table's order.

Column: SC-015-D3SC06440A.nxml--Molecule
Genes (7): SP2 MC5R SP3 SP1 SP4 MC3R SP5
